Paper: PMC12480828
Gene lists read by software from the paper's tables and supplementary files (Rummagene). Names were converted to human gene symbols, whatever the organism studied; row order is not kept.

Column: 41423_2025_Article_1343.nxml--Antibody
Genes (11): MPO LGMN CD36 AIF1 MARCO CD68 TIMD4 APOE CD74 SPP1 S100A9
